Paper: PMC6128223
Gene lists read by software from the paper's tables and supplementary files (Rummagene). Names were converted to human gene symbols, whatever the organism studied; row order is not kept.

Column: Table_1.docx-0-Gene_name
Caption: designed with Oligo 6.24 software (Molecular Biology Insights, Inc.) and were listed in Table **S1**  Click here for additional data file
Genes (16): AKT1, BID, BIRC2, CASP6, CDK6, CDKN1B, CFLAR, ENDOG, GADD45A, HIF1A, MDM2, PCNA, PDPK1, RPS6KB1, TSC1, TSC2
